Source: Rummagene, which extracts columns of genes from supplementary tables. Genes are given as human symbols even where the study used another organism, and not in the table's order.

Genes (1596): SLC2A12, GOLGA8Q, DAPL1, FGFR4, DHRS4L2, MRPS21, SMG1, ARRDC2, MYL9, GOT1, SPDYE8, MS4A4A, CDADC1, ANG, AKR7L, AKR7A2, DOCK9, ACTN4, MUC15, TMEM204, MCM6, MRPL12, MAOA, FAM162A, TGFB2, NDUFAB1, PLN, CRABP1, SLC12A2, PHACTR4, HSD17B8, SLC22A12, GSTK1, H2AJ, FBN1, COX5A, HSPB8, ANKS4B, EDNRB, BLVRB, ITPKB, CSF1R, ADH5, KCNN3, CXCR2, HRH1, UQCRHL, EYA2, PLIN2, AUH, TMEM174, CPXM1, POSTN, ANGPTL3, ZDHHC6, H2AC6, CNNM2, JHY, BDH2, PLAAT2, VPS28, MCCD1, FABP4, RAPGEF5, SLC10A2, ANKS1B, USP46, KLK1, EHHADH, ALDH7A1, BNIP3, NFASC, PTBP3, TMEM244, DPP4, MRPL34, GLIPR1, TAS2R14, RARRES2, BST2, SKIL, MRPL58, OR2T11, SOST, KCNJ3, LIX1, SUCO, CLYBL, CNTN1, TSPAN33, DAO, OXT, ITGA11, ANO1, RIDA, EIF6, CYP2B6, FABP1, MRPL43, RAB11FIP3, IFI16, RSPH3, KCNK5, CRYM, JCHAIN, HYKK, SLC36A2, NRIP2, CDHR5, APOO, PVALB, NECAB1, FH, CLUH, MMGT1, ACOT1, LDHB, GLYATL1, RBP4, ANKRD36B, FBXO17, HSD11B2, P2RY14, FRY, PAIP2B, MXRA8, ABCC2, GOLGA8A, HEG1, PAK1, ANKRD50, PLEKHO2, OCEL1, ENC1, PPP1R14C, AIP, CSF3R, ALDH3A2, DCTPP1, GDF15, ACO1, VASH1, HSD17B14, CRIP1, NQO1, BAIAP2, GMDS, CPNE4, RHOB, AQP9, IVD, CCBE1, METTL1, LPL, GLB1L2, ID4, TPMT, COL1A1, ADAMTS1, NUAK2, GPR65, CDH11, KYNU, MARCKS, TNXB, PXDN, FMOD, PSMF1, TMEM14A, FAP, MED11, CCDC148, CYP4A22, CX3CL1, PAPPA2, IL18, ARHGEF37, TCEAL2, CAT, TJP1, SLC2A13, PI3, SDHB, WASL, C7, CLPP, PTN, ADAMTS3, ALDH1L1, CNN2, MN1, KLF2, GRPEL1, VSIG4, FAM151A, ECI1, IRX3, IL32, BMP5, MS4A7, TM6SF1, FAM180A, EIF1AX, RBM11, PER3, LUC7L3, TIA1, PM20D2, APPBP2, PLTP, CENPQ, CBFB, IGFBP6, PLBD1, SLC23A1, EIF3K, TNNC1, DNAJC4, FAXDC2, H3C7, TMEM245, MGAT5, MNDA, GOLGA6L9, SLC7A7, FPR3, MYH10, CHRDL1, SERINC5, APOD, THSD7A, DCXR, FPR2, PRKAR2B, DNPH1, SELL, GOLGA8M, NDUFA11, RASD1, NNMT, QPRT, CFH, MIF, SNTA1, IDH2, MYOF, TTC38, SPOCK2, ASPDH, CD274, CACNA1C, SLC27A2, COL4A2, FUNDC1, NELL1, SLC7A2, COX8A, KLHL4, TSPYL5, TULP4, PTGR1, POLR2I, ACOT13, H2BC21, TINAG, SIK3, AXL, CNBP, LAMC2, SLC39A5, ZSWIM6, KLK6, PARD3B, FCGR3B, NDNF, NUPR2, CCDC80, GBP4, TNFRSF21, MTHFD2, NPFF, BCL6B, EMB, APOE, RNF5, APOM, PIH1D1, DPEP1, DNAJC15, ABCC9, EPB41L2, AZGP1, DEFA4, WNT3, PAQR7, MYCT1, FCER1A, SEL1L3, NPL, PC, AGAP6, QDPR, ALPL, CES2, SLC6A6, UPB1, PKD2, HLA-DQB1, CRAT, UBL5, MRPL16, MOXD1, EBLN2, ADI1, GIMAP2, SPDYE2, GIMAP7, ABCA8, ANTXR1, TNS2, KGD4, ASS1, THNSL2, PAG1, PHYHIPL, TLR7, ADAMTS19, CXCL14, NCKAP1L, RAET1E, RORC, TMEM259, UACA, KLHL42, GFRA1, BORCS7, EPHX2, SLFN11, OSTF1, HAUS4, TAS2R3, MLLT11, THBD, CHDH, CLU, SAMHD1, NEFM, SGK2, VSIR, MILR1, FRZB, ACAT1, APLN, BCAM, CD44, GGTLC3, ZC3H7B, HES1, CCDC14, SLC25A39, GPD1, PTOV1, ANKRD36, FMO4, RASL11B, AHCY, SH3BGRL2, KLF7, TUBB2A, FCGR3A, PAMR1, SULT1A2, GSTA2, ECI2, DAZAP2, PRKG1, ANXA3, RHOJ, CTDSPL, PNRC1, RELN, PTGES, ATP5IF1, GNB4, SERPINF2, JMJD8, CMAS, KPNA2, SRGAP2, CCL13, AFM, SLC47A1, PPP1R14A, SFRP1, PRDM1, SFRP2, GPR52, GOLT1A, HGF, NME3, DDC, RAMP3, AK4, IL1R2, LIN7A, SLC22A6, CEACAM1, AIF1, BTG2, JUND, IYD, HADHB, SMIM26, ESD, HSPA1L, APOH, HDHD3, F11, ERVFRD-1, NBPF11, FGFBP2, SELENOW, NDUFV3, RHEX, SLC26A4, HECW2, GAS6, TACR3, PLA2G7, TTC32, CLIP3, GATM, HPGDS, SCGB1D2, GTF2A2, TLR3, EHD3, HSD17B2, UGT2B10, WDR49, MRC1, CIAO2B, SLC2A3, GUCY1A1, SALL1, LNX2, NCBP2AS2, ADH1C, DHCR24, PRDX6, CEP170, EZR, S100A12, SLC7A9, PARD6B, ENPEP, MMP28, KCNJ10, SLC25A42, TMEM37, ITGA5, CMTM8, SAT2, CTH, SFPQ, RUSC2, ITGA8, AGAP9, VEGFC, WT1, TNFRSF12A, PAH, LPAR6, NID2, FBLN5, ECHS1, TXN2, MECOM, GABARAPL2, C1orf21, MRLN, LMAN2, ACOX2, TSR2, MAL2, PBLD, BEX3, HDDC2, MRGPRF, TCEAL6, LAMTOR4, TMEM52B, DDX17, PNMA2, DCAF11, LUM, SPTB, ADH1B, FNDC1, MPC2, RAB29, PRSS23, SIRPA, LAMP5, RNF181, CHCHD2, FTL, ETHE1, MMP7, GRAMD1B, GPR18, SLC4A4, ITGB6, GZMH, SUCLG2, WDR72, IMPA2, TM7SF3, BBOX1, FN1, WWP1, HINT3, LRP1, XAF1, ZNF124, MACF1, GSTA1, EMP1, CYP3A7, SPINT2, CYFIP2, PLG, GALC, NFIC, TCF4, GTF2H5, TGFBR3, KL, HDAC9, NDUFB10, LRRC19, YTHDC2, ELOB, S100A9, SPATA31G1, UBXN6, CALB1, RTL8A, DHDH, CISD3, AIFM1, PPP1R3C, SPX, EPHA7, SDHC, GSTM3, SLC6A2, HBA2, GSS, LGALS2, TRIM6, GSTA5, HERPUD1, CKB, TMEM167B, CLK4, CXCL6, KCND3, EPHB2, NBPF9, CRLF3, CTSV, MIB1, MRPL41, IMP3, SYNPO, LANCL1, DISP1, SBDS, GCHFR, AMOTL1, CPT2, SPDYE5, SHISA4, CCL11, RPS6KA6, ZNRF3, MPZL2, FMO3, ADAMTS16, TPPP3, CR1, SLC9A3, FTCD, CPPED1, PLCG1, ARGLU1, MACROD1, TMEM207, MRPS24, COL1A2, TMEM160, SYNPO2, ACOT2, SERTAD4, NPHS1, SOX4, NLK, FHL2, FREM2, FOXF1, TMEM38B, CLPTM1, TSHZ1, EPHX1, ACOT4, UGT2B28, AGAP4, ACADM, FAM167B, MTHFS, COL6A3, SHOC1, PMM1, HOGA1, FZD2, AGXT2, TMT1B, FOLH1, SLC43A2, AGAP5, NR4A1, RGS5, SLC5A2, MANEA, PCMTD2, PHB1, CYP4F3, HNF4A, OAZ1, CALML3, CIITA, SPAG7, FUOM, SPRY4, NBPF8, IDH1, HIBADH, HOXA11, FIS1, DNAJC6, ACTA2, FOLR2, KIRREL1, TRAPPC6A, RNF186, DDR2, MXRA5, APOOL, PIK3R3, ZMYND12, TAF7, FOS, SHISA2, SLC22A3, ESM1, NPIPB7, CPT1A, ACMSD, SHMT1, VCPKMT, PRELP, CPM, SMIM10, DNAAF11, ATXN7L3B, MBNL3, NEDD4L, SLC17A3, LYPD1, SLC4A7, UPF1, PAXBP1, NUPR1, RETREG1, ATP13A3, PIPOX, FGF7, COLEC12, RGS10, HIF1A, INSYN1, C5AR1, FKBP4, MEST, BBS1, ARHGEF26, NECTIN2, CA2, SLC41A1, FOSB, COL15A1, SLIT3, PRODH2, ABRACL, ODC1, HEBP1, ISOC2, PIGH, TMEM88, SULT1A1, BKGD, FAM81A, ZCRB1, SLC7A6, EMC6, H2AC20, IL17RD, TOP2A, NPIPB5, DNAJC12, IRF8, SUSD2, MATN2, COL14A1, GPHN, CCL18, CDH2, BLVRA, G0S2, LAMC1, KLF15, RRAGD, EIF4EBP2, LIMA1, RANGRF, ETFA, TAS2R43, PRF1, NQO2, CNDP2, ADAMTS5, H1-10, MYG1, SYNE3, CHRM3, TMEM256, AIF1L, USP17L23, USH1C, CR1L, A1CF, UNG, SLC13A1, DOCK6, ADAM12, FGF1, CXCR4, PHYH, HRG, RHCG, SPDYE1, DGKH, TENM2, TGFBI, FXYD1, CCDC6, OGT, COPZ1, AOX1, NAT8, H2BC5, AS3MT, ERRFI1, CD248, FPR1, CMTM2, KMO, HDHD2, ALDH2, MYL3, SEMA3D, ACAA2, HTR2B, MTTP, HSBP1L1, SRPX2, PLA2G12B, ACY1, MPLKIP, ARMCX3, SOD1, DHRS3, NEXN, TCIM, HGD, KCNJ15, LRRC4, PCBD1, PLPP3, RBKS, SF3B5, ACSF2, TGFBR2, SLC2A2, NT5E, ENPP3, TMEM106A, CCNA2, ANKRD10, CD93, PCDHGA10, HNF4G, ATP5F1D, JUNB, CDS1, NBPF15, DOCK11, SFRP4, NAA60, DACH1, CA12, SLC7A8, CPA3, IL1B, SLC34A1, PTGDS, ABLIM1, MT1HL1, SPDYE3, NXPH2, STX11, ETFB, SLC38A1, GJA1, SLC44A2, CUBN, NIT2, ALDH4A1, DDN, PCDH18, SCP2, PAM16, OSMR, RGS2, ICOSLG, NEGR1, RGS1, VDAC3, COL3A1, ENAH, NKD1, RABAC1, MRPL11, CLTRN, BHMT, SEMA5A, SUCLG1, MCUR1, NPIPB3, PAQR5, MALL, CIB1, ENPP6, SERPINE1, WBP2, OR2T10, SLC28A1, ATP6V1G3, MFSD2A, FAM43A, ST6GALNAC2, MT1X, AGMAT, MSRB3, GSTA4, IP6K3, WIPF3, TAS2R30, ECM1, PPBP, PROM1, PDZK1, NINJ1, H2AC21, SMCO3, LGMN, PLVAP, COL8A1, FMN2, SLC25A27, CCL14, SLC37A4, APRT, TPSAB1, UCHL1, STX19, SLCO2A1, PRDX2, ABI3BP, RNF38, THBS2, CSRNP1, EEF1AKMT3, F3, DIO1, MED21, ACE2, FUT6, UMOD, MRPS12, MRO, HPGD, NFKBIA, TMEM109, MMAB, PLPPR1, CDA, LOX, CITED2, MRPL50, ASPN, ABHD14B, SKAP1, ALDH9A1, ARF1, PCK2, RBM43, BLOC1S1, SYT11, CRB2, PFKFB2, KRT19, NPIPB15, SH3BGR, PXMP2, C11orf71, FAM229B, VASN, TNC, LRRC2, MORN2, MRPS35, COL10A1, SLC51B, TREM1, TMEM150C, NAPEPLD, KITLG, VNN2, TSPAN7, SLC22A8, CD84, ACSM2B, MS4A4E, CLCNKB, JAG1, F2RL2, ZNF804A, ADGRE3, CCL2, C1orf115, IGBP1, BTLA, DCAKD, PDK2, ALAD, GATD3, SMIM24, OXER1, VCAM1, LAMTOR5, FRAT1, EPDR1, RAB32, CPE, PRAP1, SLC25A26, SDIM1, ERVMER34-1, HBD, MRPL53, DPYS, NAMPT, MXD1, SLC25A20, PROK2, PPARGC1A, DDTL, TGFB3, COX6A1, ATP6V1F, PSMB3, RAB11B, PEBP1, CLEC3B, FCN1, ACSM2A, DUSP1, CCL21, NSMCE1, KCNT2, FAM20B, TMED4, CHI3L1, CLEC4E, C1QC, LPAR1, NHERF1, PDE1A, HEYL, INHBA, GCNT7, NOX4, GIPC2, SLC25A5, DMGDH, APOC1, MRPL54, GALNT1, FADS2, NPIPB6, MAMDC2, DNAJB1, GALM, SMPDL3A, PCK1, TNNI1, TMEM200C, COL12A1, CRYZ, PLCE1, SLC4A1, PEPD, ANK2, TMEM208, HSPA1B, BBS12, DPP6, FABP5, RASSF9, RRAS, HACD4, EXT1, GNG5B, NR4A2, OLFML2A, NUAK1, PRLR, UBL7, PMVK, DHTKD1, SH3GL2, ADAM28, MRPS18A, GOLIM4, CPNE8, FBP1, H2AC8, ZNF844, PRPF6, HIGD2A, OSBPL3, RNF212B, FOLR1, HTRA1, CFAP126, CTSC, C19orf53, NDUFC1, SST, PER1, OMG, CLDN1, LMX1B, FLRT3, ALKBH7, PLA2G15, TMT1A, KCTD12, ANPEP, NMU, MAML2, SDHD, LRP2, TRIO, TAS2R13, ITGA4, IQGAP2, ITGB5, SDC1, TRAM1L1, ANGPT2, NPIPB11, NR1D2, PALS1, KREMEN1, ARG2, ADH6, HPD, DDIT4L, DCDC2, MAPT, CLEC10A, PLCG2, GRK3, CDH10, ARSL, SLCO4C1, HIGD1B, RBPMS2, RPP25L, UNC5B, CDKN1B, PMP22, TXNL4A, ASMTL, VPS25, HLA-E, MFAP4, SMLR1, UQCR11, PCMTD1, AKR1A1, OR51E1, SNX12, SORD, HOXD10, DACT1, GJA3, ALDH6A1, BTBD3, SLC13A2, TUFM, EDNRA, SUGCT, UGT2B7, TST, MARVELD1, CAV1, CLDN8, TMEM130, TMED1, KDR, SACS, MGAM, ELP4, SIK1, CRYAB, TPRG1L, HBB, BCAT1, CDH13, CXCR1, NUDT16, HSPA1A, AHR, ABAT, BOK, CADM3, ALB, RASAL2, SLC6A13, JUN, SFXN2, LENG8, CD163, ALDOB, ZDHHC12, TSPAN2, CETN2, RARRES1, PTPRO, TIMM22, FILIP1L, SDR42E1, TALDO1, CD1C, AEBP1, HBA1, AHNAK2, SVEP1, FN3K, GHITM, DOCK10, FUZ, BPHL, RAB1B, NPIPA5, S100A4, TACR1, AKR7A3, KLF9, NDUFV1, PCDH17, ETNK2, CHPT1, TMEM266, PDGFRA, FLT1, LAMA4, GABARAPL1, EIF3M, MT1F, AP1M2, VCAN, SLC6A19, PTGS1, BST1, CMBL, ECM2, GOLGA6L10, MMUT, ARRDC4, CCNG1, EMX2, H1-4, PECAM1, FBXO21, SBSPON, CORO1C, LYVE1, COASY, L3MBTL3, CDH6, SLC13A3, XPNPEP2, NDUFA7, SLC23A3, MAK, CFAP20, MMP2, PLAAT4, KLK7, SLC22A11, CCL23, CFAP53, EPB41L5, ITIH2, GK, WFDC2, MAGI2, ATF3, DEMA1, ARHGAP5, PALMD, MTHFD1L, SEC61B, CD58, PTGS2, COTL1, WWC2, IL33R, FOXC1, GADD45B, PRDM5, TOX3, SLC16A4, SORT1, NDUFB7, PSAT1, OR2T6, UBASH3B, PIGK, CCL19, ALDH8A1, NECAP1, GLDC, ERO1B, ACSM5, PRDX3, CYP4A11, ENTPD5, PNISR, USP2, SETBP1, LRP2BP, RGN, IL33, PTPN13, DLL4, PARD6G, DMTF1, PDK4, SOWAHC, CLIC5, BHLHE41, SERPINF1, GCSH, ATP6V0D2, CHP1, GLIPR2, CHMP4C, ISLR, ANXA1, MTSS2, RNF152, VTI1B, DKK3, ARHGAP24, CFAP68, PLAAT3, EXPH5, TPSB2, ID1, RNF114, NR4A3, MT1H, ZER1, ZFP36, NCAM1, NAP1L2, ACTN1, NAPSA, CRIM1, MT1G, PRMT6, NKG7, DLG2, TCF21, TM7SF2, TREH, GOLGA6L4, EPB41L3, DNAL1, S100A8, CRYAA, ABCA6, CCND2, MS4A6A, BMAL1, KHK, SDHAF4, ADAM15, FABP3, NKAPL, H2AC19, SLC25A10, FNBP1L, ADAMTS6, ADAMTSL3, ACY3, FER1L6, SLC5A10, PDZK1IP1, TRIM25, ARHGAP19, DEFA1B, PLEKHA5, PCYOX1, SLC25A33, GBA3, GABARAP, GPR34, RNF213, GSTA3, FOXQ1, SCUBE3, SLC17A5, SIAE, CLDND2, SH3YL1, LUC7L, AIG1, FAM174B, CIRBP, CYP1B1, TPM1, PDZD11, FECH, PPDPF, CENATAC, CD24, PIEZO2, GMNC, AASS, MYLIP, CRYL1, MEGF9, H1-2, ANXA9, PCOLCE2, PLXDC2, CLEC2D, NFATC3, TM4SF5, SYTL2, LPCAT2, TAS2R5, XYLT1, DYNLRB1, TACC2, ROBO2, PEAK1, CPA4, C3, CABLES1, PAPSS1, BMP7, AADACL4, ATP6V1B1, PDE5A, MAN2A2, MME, NUCB1, INSL4, ASAP1, COQ5, KIAA1191, CAPN6, PCDHB10, MCAM, CTHRC1, PNPLA4, SPON1, HAAO, NAIP, LTBP1, CDC14A, GPR137B, SPDYE6, EDN1, ANGPTL1, DHPS, MDH2, MAP3K1, ASB13, ITPRIP, HIPK2, NKTR, ADAM10, SRFBP1, PLAT, COL4A1, HMGCL, MAFB, ASPA, TNNT2, WDR83OS, TMEM178A, RIPOR1, CETP, STRADB, FGF9, TSHZ2, CPVL, NFE2L1, SYAP1, NDUFS8, AGT, FOXD2, KNG1, LAMA2, VSIG8, GOLGA8B, G6PC1, CA10, RBP5, TAGLN, FAM168A, TMEM98, GLYAT, SDC4, ABHD4, RGS17, PNMA1, HNRNPU, CLK1, IGF1, RBM25, CP, WSB1, SMN1, PRUNE1, MTCH2, HAO2, ZNF277, OCIAD2, SVIP, SMPD1, ARMH4, ALS2CL, OGDHL, SLC12A3, GRHPR, PTH1R, IGFBP1, LGALS9, CTXN3, FZD8, MIOX, TNFRSF11B, RIPOR2, MRC2, SERPINA6, TES, SPRYD4, GPX3, ASB15, HILPDA, ACADSB, IGFBP3, VPS4A, EGR1, NPR1, EPHA3, HSPG2, FMNL3, MICAL2, HADH, MRPS7, ITPR3, TMOD2, ZFP36L2, SMC5, OGN, RGS4, TTC14, SLC17A1, MYOZ2, SEMA3B, NPIPA8, SLC25A38, NPIPA3, SERPINA5, MMP14, IFI44, ECH1, TIMM13, DEFB1, CERS6, ARL2, FMO1, CTSK, EMCN, MAP4K4, FRMD3, CDH16, MSR1, RAB3B, PRR13, SLC16A12, SLITRK2, INSR, LPCAT3, CCDC91, GPR27, OLFML2B, SLC45A1, FLNB, MAN2B2, EGF, STOX2, TAS2R31, SPATA18, SEMA3G, ARL4C, NFIL3, LDOC1, CYB5A, MRPS34, C5orf22, SOCS3, CASP3, SLC5A12, NRP2, SLC5A4, MYOZ1, CDK2AP2, NEFL, DEPDC7, FAH, CYP27B1, CTSH, GAS1, MPEG1, SLFN5, GLIPR1L2, NEBL, SLC3A2, UQCR10, PLK2, RAMP2, CRISPLD2, ACO2, GXYLT2, TYRO3, NDUFB5, EAF2, SLITRK4, GADD45G, TSLIG3A, ADGRG1, ANKRD61, BHMT2, CYP39A1
Column: mmc1.xlsx-Supplementary_Material_1-GENE

Genes (126): SIGMAR1, ITPR2, USP19, MFN1, FIS1, CTBP2, ITPR3, RPS27A, MFF, HSPA8, RIPK3, BECN1, PHB2, SLC25A46, MIEF2, WIPI1, NBR1, DHCR24, MIEF1, RMDN3, ULK1, ULK2, CKAP4, ATG7, FBXL2, SNX1, SMURF1, NIPSNAP2, STX17, HSPA4, BCL2L13, CSNK2A3, PARL, CTBP1, NIPSNAP1, DNM1, CSNK2A2, PRKAG1, PPARGC1A, ARIH1, ITPR1, ATG12, MAP1LC3C, TOMM22, OMA1, CHCHD4, TFAM, MARCHF5, FUNDC2, TBC1D15, SQSTM1, BCL2, ATG5, FKBP8, GABARAPL1, BNIP3, OPTN, GABARAPL2, TFEB, MAP1LC3A, BNIP3L, PINK1, PTEN, ATG13, PLEKHM1, ZFYVE1, TBK1, MAP1S, HIF1A, CD300C, MFN2, BAG3, RPS23, UBA52, TUFM, DNM1L, SRC, CDH17, HSPA2, ULK4, TOMM6, HSPA6, MUL1, TOMM5, PIK3R4, USP35, AKAP1, DENR, USP30, RETREG1, CALCOCO2, METTL9, TOMM70, AMBRA1, CSNK2B, TOMM7, ATG14, LONP1, CCPG1, GABARAP, YES1, EFHC2, MAP1B, MTERF3, SENP2, TBC1D17, OPA1, TMED8, RB1CC1, MAP1LC3B, CANX, HSPA9, PACS2, PRKN, EHHADH, RHOT1, PGAM5, SH3GLB1, PIK3C3, TOMM20, VDAC1, CALR, MAP1A, SIRT3, TAX1BP1, CSNK2A1
Column: mmc1.xlsx-Supplementary_Material_4-Gene

Paper: PMC13499379
